Paper: PMC8423817
Source: Rummagene, which extracts columns of genes from supplementary tables. Genes are given as human symbols even where the study used another organism, and not in the table's order.

Column: 41467_2021_25581_MOESM4_ESM.xlsx-Figure_6g-Gene
Genes (92): SPHK1 F8A1 KIT IL10 CD74 ICOS FGF2 CD19 CXCL2 CD207 CD163 CD27 FOXP3 CTLA4 CAMP CASP1 CCR7 C3 CXCL12 AIM2 PRG2 ISG20 IGF1 CXCL9 FASLG IL18R1 IL27RA CDH5 CCL11 KLF4 MYD88 CCL2 IFNG CXCL1 PTX3 IL18RAP PDCD1 LY96 STAT4 CXCL10 IL2RB TNFAIP6 IRF5 CD4 IL1R1 CCR1 ARG1 SOCS2 PF4 CD5 CXCL5 CCL4 CXCL13 IL1B LMO2 CD40 IL12RB1 SLAMF7 GZMB IL12B NOS2 UBD PRF1 CD38 THBS1 STAB1 IRF4 IL7 CD34 IL12A CCL17 CD8A TRAF1 CCL22 IL2RA CD3D CCL5 IDO1 CCL3 IL15RA TNFRSF14 IL7R CCL24 SOCS3 CCL1 CPA3 PTGS2 IL13RA2 CCL19 EBI3 GBP2 CD68
